Paper: PMC11936996
Source: Rummagene, which extracts columns of genes from supplementary tables. Genes are given as human symbols even where the study used another organism, and not in the table's order.

Column: fphys-16-1559313.nxml-TABLE_1-SNX-BAR
Genes (12): SNX4, SNX30, SNX7, SNX9, SNX1, SNX6, SNX8, SNX5, SNX32, SNX2, SNX33, SNX18
